Gene lists read by software from the paper's tables and supplementary files (Rummagene). Names were converted to human gene symbols, whatever the organism studied; row order is not kept.

Genes (27): ABCA3, APOLD1, ARHGEF10L, ATG3, CD1E, CENPU, CRY2, DIS3, DPEP2, DSC2, ECT2L, EPSTI1, GADD45G, H2BC5, NEK1, NRAP, P3H2, PEX3, PI16, PRKN, PROB1, PSMB2, SLC18B1, SLC27A3, TM2D3, TTN, ZNF333
Column: 41467_2018_6618_MOESM4_ESM.xlsx-Sheet1-Unnamed_1
Caption: In **1**  Supplementary Data 1

Paper: PMC6193003
